Gene lists read by software from the paper's tables and supplementary files (Rummagene). Names were converted to human gene symbols, whatever the organism studied; row order is not kept.

Genes (1303): A2M AACS AARS1 ABCA1 ABCB1 ABCC1 ABCC2 ABCC3 ABCC5 ABCE1 ABCF2 ABCG2 ABHD17B ABI1 ACACA ACAN ACBD3 ACE ACLY ACO1 ACOT7 ACSL4 ACSS2 ACTB ACTG1 ACTN1 ACTN4 ACTR1A ACTR2 ACTR3 ACVR1 ADAM10 ADAM15 ADAM17 ADAM9 ADAMTS13 ADAR ADH5 ADRM1 AGRN AHCY AHNAK AIMP1 AIMP2 AKR1A1 AKR1B1 AKR1C1 AKR1C2 AKR1C3 ALCAM ALDH16A1 ALDH1A1 ALDH1L1 ALDH3A1 ALDH3A2 ALDH7A1 ALDH9A1 ALDOA ALDOC AMIGO2 ANK1 ANO6 ANPEP ANTXR2 ANXA1 ANXA10 ANXA11 ANXA3 ANXA4 ANXA5 ANXA6 ANXA7 AP1B1 AP1G1 AP2A1 AP2A2 AP2B1 AP2M1 APLP2 APMAP APOB APP APRT ARCN1 ARF4 ARF6 ARFGEF2 ARHGAP45 ARHGDIA ARHGEF1 ARL6IP5 ARL8B ARPC1A ARPC1B ARPC3 ARPC4 ARRDC1 ASL ASNS ASS1 ATIC ATL2 ATL3 ATP11C ATP13A3 ATP1A1 ATP1B1 ATP1B3 ATP2B1 ATP2C1 ATP6V0A1 ATP6V0D1 ATP6V1A ATP6V1B2 ATP7A ATRN AXL B4GAT1 BAG2 BAG3 BAG6 BAIAP2 BAIAP2L1 BAMBI BANF1 BCAP31 BHMT BLVRB BMP1 BOLA2 BROX BSG BUB3 C11orf52 C1R C3 CA12 CAB39 CAD CALML5 CALR CAMK2D CAND1 CAP1 CAPG CAPN1 CAPN2 CAPN5 CAPN7 CAPZA1 CAPZA2 CAPZB CARHSP1 CARM1 CASK CAT CAV1 CAV2 CAVIN1 CBLB CBR1 CBX3 CC2D1A CCAR2 CCDC50 CCM2 CCNY CCT2 CCT3 CCT4 CCT5 CCT6A CCT7 CCT8 CD109 CD276 CD2AP CD320 CD36 CD44 CD46 CD47 CD55 CD58 CD59 CD63 CD81 CD9 CD99L2 CDC37 CDC42 CDC42SE1 CDC42SE2 CDC50A CDH17 CDH2 CDK1 CDV3 CEACAM1 CEACAM5 CEACAM6 CEMIP CEMIP2 CEP55 CFL1 CHID1 CHMP1A CHMP2A CHMP3 CHMP4A CHMP4B CHMP4C CHMP5 CHMP6 CHORDC1 CIB1 CKAP5 CKB CLEC11A CLIC1 CLIC4 CLTC CLU CLUH CNDP2 CNN2 CNP CNTN1 COASY COL18A1 COL1A1 COL1A2 COL4A1 COL4A2 COL5A1 COL5A2 COL6A1 COL6A2 COL6A3 COLEC10 COLGALT1 COPA COPB1 COPB2 COPE COPG1 COPS3 CORO1A CORO1B CORO1C CP CPD CPNE1 CPNE2 CPNE3 CPNE8 CRK CRKL CRYZ CSE1L CSK CSNK1A1 CSNK1G1 CSNK1G3 CSNK2B CSRP1 CST3 CSTB CTNNA1 CTNNB1 CTNND1 CTPS1 CTSA CTSB CTSC CTSD CTSH CTSL CTTN CYB5R3 CYFIP1 CYRIB DAAM1 DAG1 DARS1 DAZAP1 DAZAP2 DBI DBN1 DBNL DCBLD1 DCBLD2 DCTN1 DDAH2 DDX1 DDX17 DDX39A DDX5 DERA DHX15 DHX9 DIP2A DIP2B DIPK2A DLG1 DLG3 DMBT1 DNAJA1 DNAJA2 DNAJB1 DNAJC13 DNAJC5 DNAJC7 DNASE1L1 DNM1 DNM1L DNM2 DPP3 DPP4 DPYSL2 DSG2 DSTN DYNC1H1 DYNC1I2 DYNC1LI1 ECE1 ECM1 ECPAS EDF1 EDIL3 EEF1A2 EEF1B2 EEF1D EEF1G EEF2 EFEMP2 EFNB1 EFR3A EFTUD2 EGFR EHD1 EHD2 EHD3 EHD4 EIF2S1 EIF3A EIF3B EIF3D EIF3E EIF3F EIF3I EIF3L EIF4A1 EIF4A2 EIF4A3 EIF4E EIF4G1 EIF4G2 EIF5 EIF6 ELOB ELOC ELP3 EML2 EML4 ENO1 EPB41 EPB41L1 EPB41L2 EPB41L4B EPHA2 EPHB3 EPHX1 EPRS1 EPS8 ERBIN ESAM ESYT1 EVA1B EXT1 EXT2 EZR F10 F11R F13A1 FABP5 FAM120A FAM234A FAM3C FAP FARSA FARSB FASN FAT1 FAT4 FBL FCGBP FERMT2 FERMT3 FGFR4 FGFRL1 FH FHL1 FHOD1 FKBP1A FKBP4 FLII FLNA FLNB FLNC FLOT1 FLOT2 FLRT3 FLVCR1 FMNL2 FMOD FN1 FRYL FSCN1 FUBP1 FUBP3 FUCA2 FUS FXR1 FZD6 G6PD GAK GALE GALK1 GALNT1 GALNT10 GALNT2 GANAB GAPDH GART GBA1 GCLC GCLM GCN1 GCNT3 GDI1 GDI2 GFPT1 GGH GIPC1 GLA GLG1 GLIPR2 GLOD4 GLRX3 GMPPB GMPS GNA11 GNA13 GNAI1 GNAI2 GNAI3 GNAQ GNAS GNAZ GNB1 GNB2 GNB4 GNE GNG11 GNG12 GNG2 GOLGA7 GOLIM4 GOLM1 GPC1 GPC6 GPI GPM6A GPRC5A GPRC5C GPX1 GPX3 GRB2 GRK6 GRWD1 GSK3B GSPT1 GSR GSTA3 GSTP1 GULP1 GYS1 H4C1 HDAC2 HDLBP HEBP1 HECTD3 HEG1 HERC1 HEXB HGD HGS HLA-A HLA-C HLA-G HMGCS1 HNRNPA2B1 HNRNPA3 HNRNPAB HNRNPD HNRNPF HNRNPH1 HNRNPH2 HNRNPH3 HNRNPK HNRNPL HNRNPM HNRNPR HNRNPU HNRNPUL1 HNRNPUL2 HPCAL1 HSP90AA1 HSP90AB1 HSP90B1 HSPA13 HSPA2 HSPA4 HSPA5 HSPA8 HSPB1 HSPD1 HSPG2 HSPH1 HUWE1 HYCC1 HYOU1 IARS1 ICAM1 IDE IDH1 IFNGR1 IGF1R IGF2 IGF2BP1 IGF2BP3 IGF2R IGSF3 IGSF8 IL10RB IL13RA1 IL13RA2 IL6ST ILF2 ILK IMPDH1 IMPDH2 INHBB INPP5A INSR IPO5 IPO7 IQGAP1 IST1 ITCH ITGA2 ITGA2B ITGA3 ITGA4 ITGA5 ITGA6 ITGAV ITGB1 ITGB3 ITGB4 ITGB5 ITIH2 ITM2B ITM2C JAG1 JAK1 JCHAIN JPT1 JUP KALRN KATNAL2 KCTD12 KHDRBS1 KHSRP KIDINS220 KIF23 KIF5B KIRREL1 KPNA1 KPNA2 KPNB1 KRT18 LAMA3 LAMA4 LAMA5 LAMB1 LAMC1 LAMP2 LAMTOR1 LAMTOR5 LARS1 LASP1 LDHA LDHB LDLR LGALS1 LGALS3 LGALS3BP LGALS4 LGALSL LIMS1 LIN7C LMAN2 LMNA LOXL2 LPAR1 LPL LPP LRIG3 LRP1 LRP12 LRP5 LRP6 LRRC8A LTA4H LTBP1 LTBR LYN M6PR MAN1A1 MAP2K1 MAP4K4 MAPK1 MAPRE2 MARCKS MASP1 MASP2 MAT2A MATR3 MBP MBTPS1 MCM2 MCM3 MCM4 MCM5 MCM7 MDFIC MDH1 MDK MEMO1 MET MFAP4 MFGE8 MGRN1 MINK1 MITD1 MLF2 MMP14 MON2 MPST MPZL1 MRC2 MSN MTA2 MTAP MTHFD1 MTPN MUC13 MUC5AC MVB12A MVB12B MVP MYADM MYCBP MYH9 MYL6 MYLK MYO15B MYO1B MYO1C MYO1E MYOF MYORG MYRF NAA15 NACA NAMPT NANS NAP1L1 NAPA NAPG NARS1 NBEAL2 NCKAP1 NCSTN NDFIP1 NDRG1 NECTIN2 NEDD4 NEDD4L NEO1 NHERF1 NHERF2 NIBAN2 NID1 NID2 NINJ1 NME1 NMT1 NONO NOP2 NOP56 NOTCH1 NOTCH2 NOTCH3 NPC1 NPEPPS NPLOC4 NPM1 NPTN NQO1 NRAS NRBP1 NRCAM NRP1 NRP2 NSF NT5E NTN4 NUCLEOLIN NUTF2 OAS3 OCLN OGN OGT OIT3 OLA1 OLFML3 ORAI2 OTUB1 P4HA1 P4HB PA2G4 PABPC1 PABPC4 PACSIN2 PAFAH1B1 PAFAH1B2 PAFAH1B3 PAICS PAPSS2 PARK7 PARP4 PARVB PBLD PCBP1 PCBP2 PCMT1 PDCD5 PDCD6 PDCD6IP PDE5A PDIA3 PDLIM1 PEBP1 PECAM1 PEF1 PELI2 PFAS PFKL PFKM PFKP PFN1 PGAM1 PGD PGK1 PGLS PGM1 PHGDH PIK3C2A PKHD1L1 PKLR PKM PKP2 PKP3 PLAU PLAUR PLCB3 PLCG2 PLD3 PLEC PLEK PLEKHB2 PLK1 PLOD1 PLPP1 PLPP2 PLPP3 PLS3 PLSCR1 PLSCR3 PLXDC2 PLXNA1 PLXNA2 PLXNB2 PLXND1 PMM2 POLR2A POLR2B POP1 PPA1 PPIA PPIB PPP1CA PPP1CB PPP1CC PPP2R1A PPP2R2A PPP3CA PPP6C PPP6R1 PRDX1 PRDX2 PRDX5 PRDX6 PREP PRKACB PRKAG1 PRKAR1A PRKAR2A PRKAR2B PRKCB PRKDC PRMT1 PRMT5 PRNP PROCR PRPF19 PRPF4 PRPF8 PRPSAP1 PRSS23 PSMA1 PSMA2 PSMA3 PSMA4 PSMA5 PSMA6 PSMA7 PSMB1 PSMB3 PSMB4 PSMB5 PSMC1 PSMC2 PSMC3 PSMC4 PSMC5 PSMC6 PSMD1 PSMD11 PSMD12 PSMD13 PSMD14 PSMD2 PSMD3 PSMD4 PSMD5 PSMD6 PSMD7 PSMD8 PSMF1 PTBP1 PTGES3 PTGFRN PTGR1 PTP4A2 PTPN11 PTPN23 PTPN6 PTPRA PTPRC PTPRF PTPRG PTPRJ PTPRK PTPRS PTRH2 PVR PYGB PYGL PZP QDPR QSOX1 RAB10 RAB13 RAB14 RAB18 RAB1A RAB21 RAB22A RAB27A RAB27B RAB2A RAB34 RAB35 RAB4A RAB4B RAB5A RAB5B RAB5C RAB6A RAB7A RAB8A RAC1 RAC2 RACGAP1 RACK1 RAD23B RALA RALB RAN RANBP1 RANGAP1 RAP1A RAP1B RAP2B RAP2C RARS1 RASA3 RBBP7 RBCK1 RBM47 RBP1 RDX RELA RFFL RGN RHBDF2 RHEB RHOA RHOB RHOC RHOF RHOG RIC8A RNF128 RNF130 RNF149 RNF167 RNF20 RNF213 RNF43 RNH1 ROBO1 ROR1 RP2 RPL10 RPL10A RPL12 RPL13 RPL15 RPL17 RPL18 RPL18A RPL21 RPL22 RPL23 RPL24 RPL27 RPL27A RPL3 RPL30 RPL4 RPL5 RPL6 RPL7 RPL7A RPL8 RPL9 RPLP1 RPLP2 RPS10 RPS11 RPS12 RPS13 RPS14 RPS15A RPS16 RPS17 RPS2 RPS24 RPS25 RPS3 RPS3A RPS4X RPS5 RPS6 RPS6KA3 RPS7 RPS8 RPS9 RPSA RRAS RRAS2 RRM1 RSU1 RTCB RTN3 RTN4 RTRAF RUVBL1 RUVBL2 S100A1 S100A10 S100A11 S100A4 SCAMP1 SCAMP2 SCAMP3 SCARB1 SCARB2 SCRIB SDC1 SDCBP SDCBP2 SEC13 SEC16A SEC23A SEC23B SEC23IP SEC31A SERINC3 SERPINE1 SERPINE2 SERPINH1 SF3B1 SF3B3 SFPQ SH3BP4 SH3GL1 SH3GLB1 SH3KBP1 SHANK3 SHC1 SHCBP1 SLC12A2 SLC12A7 SLC16A1 SLC16A3 SLC19A1 SLC1A4 SLC1A5 SLC20A1 SLC23A2 SLC2A1 SLC30A1 SLC35F2 SLC35F5 SLC38A2 SLC39A10 SLC39A14 SLC39A6 SLC3A2 SLC44A1 SLC44A2 SLC4A2 SLC4A7 SLC5A11 SLC5A3 SLC5A6 SLC7A1 SLC7A11 SLC7A5 SLC9A1 SMAD3 SMURF1 SNAP23 SND1 SNRNP200 SNRNP70 SNRPD1 SNX17 SNX18 SNX27 SNX33 SOD1 SPAST SPON1 SPON2 SPP1 SPR SPRED1 SPTAN1 SPTBN1 SPTLC1 SQSTM1 SRC SRI SRM SRP72 SRRM2 SRRT SRSF1 SRSF2 SRSF3 SRSF7 SSRP1 ST3GAL1 STAM STAT3 STEAP2 STEAP3 STIP1 STK24 STK26 STK39 STOM STRA6 STRAP STUB1 STX10 STX12 STX4 STX6 STX7 STXBP2 STXBP3 STXBP5 SYNCRIP SYNGR2 SYPL1 SYT13 SYTL4 TAGLN TAGLN2 TALDO1 TAOK1 TAOK3 TARDBP TARS1 TATDN1 TAX1BP3 TCP1 TEP1 TES TF TFG TFPI TFRC TGFB1 TGFB1I1 TGFBI TGFBR2 TGM2 THBS1 THBS4 THOC2 THSD4 THSD7A TIE1 TIMP3 TINAGL1 TJP2 TKT TLN1 TM9SF2 TM9SF4 TMBIM1 TMEM106B TMEM248 TMEM59 TMEM87A TMOD3 TMPO TMSB10 TMSB4X TNC TNFAIP2 TNFRSF10B TNFRSF11B TNFRSF12A TNFRSF1A TNIK TNIP1 TNPO1 TNXB TOLLIP TOM1 TOM1L1 TOR1B TPBG TPI1 TPM4 TPP2 TPT1 TRAF2 TRIM28 TRIM47 TSG101 TSKU TSPAN14 TSPAN15 TSPAN33 TSPAN4 TSPAN5 TSPAN6 TSPAN7 TSPAN8 TSPAN9 TTLL12 TTYH2 TTYH3 TUBA1B TUBA1C TUBA4A TUBB TUBB3 TUBB4A TUBB4B TUBB8 TWF2 TXN TXNL1 TXNRD1 U2AF2 UBA1 UBA6 UBAP2L UBASH3B UBE2L3 UBE2M UBR4 UBTD1 UCHL1 UCHL3 UEVLD UGDH UMAD1 UMPS UNC13D UPF1 UROD USO1 USP14 USP15 USP5 USP7 USP8 USP9X UXS1 VAMP2 VAMP3 VAMP7 VANGL1 VAPA VARS1 VASN VASP VAT1 VCL VCP VCPIP1 VNN1 VPS25 VPS26A VPS28 VPS35 VPS36 VPS37B VPS37C VPS4A VPS4B VSIG1 VSIG10L VTA1 VWA1 WARS1 WASF2 WASL WDFY1 WDR1 WNT5A XPNPEP1 XPO1 XPO7 XPR1 XRCC5 XRCC6 YBX1 YES1 YKT6 YWHAB YWHAE YWHAG YWHAH YWHAQ YWHAZ ZC3HAV1 ZDHHC5 ZNRD2 ZZEF1
Column: JEX2-1-e39-s002.xlsx-Sheet_1-Gene_names

Paper: PMC11080920
